Gene lists read by software from the paper's tables and supplementary files (Rummagene). Names were converted to human gene symbols, whatever the organism studied; row order is not kept.

Genes (394): ACLY, ACO1, ACO2, ADA, ADA2, ADCY1, ADCY10, ADCY2, ADCY3, ADCY4, ADCY5, ADCY6, ADCY7, ADCY8, ADCY9, ADK, ADPRM, ADSL, AK2, AK3, AK4, AK5, AK7, AK8, AK9, ALDOA, ALDOB, ALDOC, ALLC, AMPD1, AMPD2, AMPD3, APRT, ATIC, ATP12A, ATP4A, ATP4B, ATP6AP1, ATP6V0A1, ATP6V0A2, ATP6V0A4, ATP6V0B, ATP6V0C, ATP6V0D1, ATP6V0E1, ATP6V0E2, ATP6V1A, ATP6V1B1, ATP6V1B2, ATP6V1C1, ATP6V1C2, ATP6V1D, ATP6V1E1, ATP6V1E2, ATP6V1F, ATP6V1G1, ATP6V1G2, ATP6V1G3, ATP6V1H, B2M, BCL10, CAD, CALM1, CALM2, CALM3, CANT1, CARD11, CD247, CD28, CD3D, CD3E, CD3G, CD4, CD80, CD86, CD8A, CDA, CMPK1, CMPK2, COX10, COX11, COX17, COX4I1, COX4I2, COX5A, COX5B, COX6A1, COX6A2, COX6B1, COX6C, COX7A1, COX7A2, COX7A2L, COX7B, COX7B2, COX7C, COX8A, COX8C, COXFA4, COXFA4L2, CS, CTPS1, CTPS2, CYC1, D2HGDH, DCK, DCTD, DCTPP1, DERA, DGUOK, DHODH, DLAT, DLD, DLST, DPYD, DPYS, DTYMK, DUT, ELK1, ENO1, ENO2, ENO3, ENPP1, ENPP3, ENPP4, ENTPD1, ENTPD2, ENTPD3, ENTPD4, ENTPD5, ENTPD6, ENTPD8, FBP1, FBP2, FH, FOS, FYN, G6PD, GAPDH, GAPDHS, GART, GCK, GDA, GLYCTK, GMPR, GMPR2, GMPS, GPI, GRB2, GUCY1A2, GUCY2C, GUCY2D, GUCY2F, GUK1, H6PD, HDDC3, HK1, HK2, HK3, HLA-A, HLA-B, HLA-C, HLA-DMA, HLA-DMB, HLA-DOA, HLA-DOB, HLA-DPA1, HLA-DPB1, HLA-DQA1, HLA-DQA2, HLA-DQB1, HLA-DQB2, HLA-DRA, HLA-DRB1, HLA-DRB3, HLA-DRB4, HLA-DRB5, HLA-E, HLA-F, HLA-G, HPRT1, HRAS, IDH1, IDH2, IDH3B, IDH3G, IDNK, IKBKB, IMPDH1, IMPDH2, ITK, ITPA, ITPR1, ITPR2, ITPR3, LAT, LCK, LCP2, LDHA, LDHAL6B, LDHB, LDHC, MAP2K1, MAP2K2, MAPK1, MAPK14, MAPK3, MDH1, MDH2, MPC1, NDUFA1, NDUFA10, NDUFA11, NDUFA12, NDUFA13, NDUFA3, NDUFA5, NDUFA6, NDUFA7, NDUFA8, NDUFA9, NDUFAB1, NDUFB1, NDUFB10, NDUFB11, NDUFB2, NDUFB3, NDUFB4, NDUFB5, NDUFB6, NDUFB7, NDUFB8, NDUFB9, NDUFC1, NDUFS2, NDUFS3, NDUFS4, NDUFS5, NDUFS7, NDUFS8, NDUFV1, NDUFV2, NDUFV3, NFATC1, NFATC2, NFATC3, NFKB1, NFKB2, NFKBIA, NFKBIB, NME1, NME1-NME2, NME2, NME3, NME4, NME6, NME7, NPR1, NPR2, NT5C, NT5C1A, NT5C1B, NT5C2, NT5C3A, NT5C3B, NT5E, NT5M, NTPCR, NUDT16, NUDT2, NUDT5, NUDT9, OGDH, OGDHL, PAICS, PAPSS1, PC, PCK1, PCK2, PDE10A, PDE11A, PDE1A, PDE1B, PDE1C, PDE2A, PDE3A, PDE3B, PDE4A, PDE4B, PDE4C, PDE4D, PDE5A, PDE6A, PDE6B, PDE6C, PDE6D, PDE6G, PDE6H, PDE7A, PDE7B, PDE8A, PDE8B, PDE9A, PDHA1, PDHA2, PDHB, PFAS, PFKFB1, PFKFB2, PFKFB3, PFKFB4, PFKL, PFKM, PFKP, PGAM1, PGAM2, PGAM4, PGD, PGK1, PGK2, PGLS, PGM1, PGM2, PHGDH, PKLR, PKM, PLCG1, PNP, PPA1, PPA2, PPAT, PPP3CA, PPP3CB, PPP3CC, PRKCQ, PRPS1, PRPS1L1, PRPS2, PRUNE1, PTPRC, RAC1, RAF1, RASGRP1, RBKS, REL, RELA, RELB, RGN, RPEL1, RPIA, RRM1, RRM2, RRM2B, SDHA, SDHB, SDHC, SDHD, SOS1, SOS2, SUCLA2, SUCLG1, TALDO1, TCIRG1, TK1, TK2, TKT, TKTL1, TKTL2, TPI1, TRAT1, TYMP, TYMS, UBB, UBC, UBE2N, UBE2V2, UCK1, UCK2, UCKL1, UPP1, UPP2, UPRT, UQCR10, UQCRB, UQCRC1, UQCRC2, UQCRFS1, UQCRH, UQCRHL, UQCRQ, URAD, VAV1, XDH, ZAP70
Column: mmc3.xlsx-Table_S2-Gene
Caption: See also Figure S1 and Tables S1 and **S2**  Table S2. Gene expression changes associated with arginine starvation in stimulated human CD4+ T cells associated with selected KEGG pathway terms, related to Figure 1

Paper: PMC8131582
